Gene lists read by software from the paper's tables and supplementary files (Rummagene). Names were converted to human gene symbols, whatever the organism studied; row order is not kept.

Genes (9): ADCY1 ADCY2 ADCY3 ADCY4 ADCY5 ADCY6 ADCY7 ADCY8 ADCY9
Column: v2.xml-Table_2-AC_Isoform

Paper: PMC2790773
